Paper: PMC3958134 (part 3 of 4)
Gene lists read by software from the paper's tables and supplementary files (Rummagene). Names were converted to human gene symbols, whatever the organism studied; row order is not kept.

Column: tx400402j_si_007.xlsx-Sheet_1-Unnamed_19
Caption: tx400402j_si_007.xlsx
Genes (411): LPAR5 SPSB4 LEPROT ISL1 CNTN4 LUM AKR1D1 TBX3 TBCK FOSB GALNT12 SLC22A23 GM2A SYBU LIMCH1 SFT2D2 FOSL2 SACK1B EDN3 TTC9 IGFBP2 ID1 ABCA12 SLC6A2 COL6A6 QDPR IFI44L PIH1D2 SCN7A CASZ1 IMPG1 TSHZ2 TP63 POSTN PLPPR1 SUSD5 ZDHHC15 COL18A1 B3GNT5 MAP7D2 KRT19 AGPAT3 RIMKLB TSPAN13 TMX4 PAPOLA PPBP BNC1 CRYZ FOXQ1 SYNE1 MDH1B GNS PPP3CB VSIG10 PDE3B TACR1 BPNT1 MAGI3 MYC USP25 MAB21L3 DIDO1 PPP1R1C EFNB2 KATNAL2 SH3GLB1 ZDHHC2 NCKAP1 BMP2 HCRTR2 AKTIP TBC1D9 CTSZ IGSF11 STS SLC1A4 PKIA FZD6 PDE4D CCDC68 ATP11B FOXP2 BANK1 CD274 CAPN6 KLF3 ADAMTS5 SLC27A2 FAM76B LPIN2 FILIP1L NCOA1 MMRN1 HOXA1 SLC44A3 DLX2 PIK3AP1 LCP1 SMAGP OTOGL FSTL1 TRIM55 MAGEA6 ACP3 RBM47 PATJ ATP6V1C2 ABCA13 ERVW-1 TNFSF8 MYO7A DNMT3L EFR3A RIMS1 CCDC71L PRKG1 STARD10 LNPEP KRT222 MAGEA4 EPPK1 ZNF613 HEY1 GLRB DACH1 CGA GAS7 ST8SIA4 PIEZO2 SQOR PARD3B CSF2RA CCR7 TXNL4B SLC4A8 ANK3 ITGB6 ADAMTS19 ERBB4 TMEM106C OVOL2 ADGRL3 C2orf80 NPEPL1 F11R USP31 IRX3 RXRA CDC42EP3 STC2 CLIC5 ZFHX3 RASSF2 FAT3 ELAC1 REC8 CYBRD1 STAU2 ARID3B NCOA5 ABCB10 CCDC148 MAFB MARCHF1 SEMA3D AQP11 SPAG17 RAB6B MYO5C GATA3 EPHA6 SLC36A1 DNAJC21 DHRS1 FGF12 RAB15 PDE4B KALRN MAPK13 PTGFRN SMAP1 CFAP44 ZNF614 PAK1 MEIS1 CDH6 GAS2 RAD51B HHIPL2 GABRP PRTFDC1 COL2A1 MYLK3 GRAMD2B MTDH ABCC5 CYP39A1 BMF GMPR TMCC3 LAMP3 HHIP SLC35B3 CRB1 PLEKHG4B GNAS KYNU SH2D4A SLC6A4 MCCC1 NUDT19 SVIP HPGD MPZL1 NAV2 PIK3R3 PDE7B ARHGAP10 AK9 XCR1 UNC5A EYA2 RGS8 MRPL43 FRAT1 ENPEP KIF6 SLC44A1 MBD2 TMC5 MRPS15 DCTN5 VTCN1 CCR1 CAPSL SLC38A10 MTHFD2L NECTIN3 DDC MXRA7 STAP2 SLC12A2 EGR4 AICDA LRRN4 NCK2 S100A16 TNFAIP3 NHSL1 DMRT1 BMPR2 SYNPO2 SLITRK3 NR4A3 ACAA1 TMEM132B FAM184A F5 TEX261 LBR CST6 E2F8 PCDH9 TMEM70 DNAJC1 DYNLRB2 CFTR TCF7L2 OLIG3 PAK6 UQCR10 CRISP3 FRAS1 STK17A ALPK2 ARSD SYNJ2 C1orf210 FXYD3 ATP8A2 DTX4 ADAMTS12 SLC25A51 MFSD6 WNT2 ABCG2 LRMDA SEC14L1 FBXL17 GRHL1 IGSF9 ELOA CDS2 CEP44 ADGRL2 GTSF1 EMP2 MYRIP SPPL2A SOS1 KHDRBS3 FMR1 VTI1A C1orf105 SERP1 VPS53 GALNT5 CCN2 ABI3BP ALDH3B2 EPHB6 PTGS2 USP6NL AQP3 ENY2 QRSL1 PCGF5 HMGCS2 PCDH8 ERG CHMP4C ABHD12 PDPK1 CRH ZNRF3 COBLL1 GOLIM4 EML5 SLFN11 ZSWIM5 KCNV1 ANXA9 ZIC1 LPCAT2 WLS CCDC126 CADM2 PENK DCLK1 PERP ITPRID2 PTGER4 FNIP2 MTG1 TNC FAT4 KRT7 SVOPL FN1 RAB3IP TMEM178B VGLL1 DNAI4 FBXO25 GUCY1A1 RCAN2 WNT2B TEAD3 SMPDL3A ZNF423 ADCK2 SYK STRN ZDHHC21 EFCAB3 TMEM79 ARHGAP24 CCDC92 BMPR1B NUP160 TMCC1 S100A14 ATG10 MYCT1 PAX1 IRX5 AGA TUSC3 ACRV1 MTUS1 IL17RD TMEM117 HS3ST1 MAP7 ZSWIM8 TPP1 SOWAHA PKP4 PRICKLE1 PMCH NKAIN2 PDGFRL KRT23 QRFPR ADAMTS17 THSD7A RAB27A ARHGAP29 HAND1 RAB38 SIK2 SCN9A KLF12 TMT1A SEPTIN8 GJB6 SMPX SPOCK3 MANSC1 C8orf48

Column: tx400402j_si_004.xlsx-PS_up-Suppementary_Table_S3
Caption: tx400402j_si_004.xlsx
Genes (16): ZIC1 DOK5 HMX2 C8orf34 RBFOX1 MYO3B FZD10 CHRM3 UNC80 SPAG6 EYA4 SYT14 CDH6 PRKCH GRP TNFRSF11B

Column: tx400402j_si_004.xlsx-PS_up-Unnamed_1
Caption: tx400402j_si_004.xlsx
Genes (178): CYP1B1 NQO2 GAP43 ADAMTS15 GALNT3 GNG11 SEMA3C ARHGAP18 LAMA4 EMP1 ANGPT1 CPNE4 PAX3 ETS1 RADX ASXL3 EDNRA ITGA9 RBMS3 TNIK POLR3G BEX5 PCDH10 FABP3 RND3 CD302 COL1A2 BCHE C11orf96 SLC8A1 SOX9 AKR1C3 STC1 NANOG NQO1 SFMBT2 COL5A2 ST8SIA3 S100A11 GABRB3 SCML1 CHST15 FLT1 NANS MCC GPM6A CD9 GPR160 BMPER TRPS1 SGK3 NAV3 FAM110C CNTN1 LHFPL6 NEFL L1TD1 SLIT1 TFPI GREM1 DCAF4 SELENOP CFAP95 DCC SCGB3A2 GAD1 CDH9 ADCYAP1 SPINK2 BAG2 GJA3 CXCL12 LRRC4C MSX2 ARID5B SYTL4 TFAP2B PRKCB DEPDC7 RHOB SERPINB9 RAB3C PLA2G4A USP28 TRNP1 PIPOX PLA2G2A PHLDA2 THRB AK4 PPIC PAQR5 FAM89A HLA-DQB1 GRHL3 STMN2 CNRIP1 MACC1 TES FOXD3 MYF5 MSX1 HAPLN1 TFAP2A ONECUT2 SLITRK6 KITLG UGT8 KANK4 MEF2C RFTN2 IGFBP7 ATRNL1 DACT1 ITGA8 CALB1 PDK1 DPP10 SLC39A8 SLCO4C1 SNAP25 NPTX2 PPARGC1A FABP7 CEP126 TAC1 CASP8 PLOD2 TPD52L1 BMP5 LRRN3 SPAG6 FAM162B C3orf52 MBNL3 EDN1 SLIT2 SLC7A11 TTC29 CHL1 BCL11A NMNAT2 CDH18 LDB2 SCN4B ACSM3 ESRRG NOG KCTD12 ERBB3 ANGPT2 EYA4 SULT1C2 CLDN11 FAM13C NEFM AMIGO2 IFI16 LPAR6 OLFM3 MGARP LINGO2 NPY DNER GABRB2 RIMBP2 ANXA2 SNAI2 PLAU DOCK9 EPB41L3 BNIP3 PAX7 HAS2 EDNRB TFAP2C SYNPR CTHRC1

Column: tx400402j_si_004.xlsx-PS_up-Unnamed_2
Caption: tx400402j_si_004.xlsx
Genes (239): SLC7A11 COBL GUCY1B1 OLFML3 RFLNB CCL26 LHFPL6 BACE2 SNCA SEC24D JAZF1 CALB1 ATP8B1 ACSM3 ADORA2B TCF24 LYN CDC50B DPYD NFIA ST8SIA4 LRP11 SLC7A5 BCL11A CAV2 KLF5 BDNF CDH6 FOXC1 PID1 TMEM64 HAPLN1 DPPA5 MUC15 CEBPD CHODL LRRTM1 RPS24 SLC16A4 FBXL16 ALDH1A3 TMEM154 COL6A3 SAT1 GALNT18 KCNK1 PLAT WNT4 MICB TRABD2B PYGL PPP1R14C ARHGAP6 RORB GABRB3 TWIST1 IFI30 ESRRG SUSD3 RELN VASH2 SFN SOX8 RUNDC3B PGK1 TOX TNFSF9 ITIH5 PDE3A ATP8B3 MEOX1 LGR5 MAP3K8 PDPN CALCB CNTN1 OPCML S1PR5 PPIC RAB31 TMEM132D MACC1 PCDH9 SGMS2 FGFBP3 TEX15 SLC1A3 RGCC CYP1A1 TES BAMBI ETS1 NPR3 NR3C1 TACSTD2 NABP1 ANG DEPTOR GABRA5 COL21A1 ATP6V0D2 NETO1 SMARCA2 SOX10 STC1 SEMA3E PLD1 EIF4EBP1 MUC4 JPH1 SEPTIN6 NWD2 SOSTDC1 ATRNL1 DACH2 CDH1 DTNA EPB41L5 FAM162A PTN FGD5 KLRG2 PARM1 ZYG11A CPE CR1L BHLHE40 ITGA8 ACSL1 GAP43 GPR37 GRIA4 HNMT SLC25A30 LGALS3 MAP2 CHAC2 GPR155 LY75 PITX2 RBMS3 RHOBTB3 CNMD PAX3 S100A10 DRC11 EDNRA RAB3C SLFN12 ENO1 SLC16A7 MBNL1 GLT8D2 PRDM1 SLC35G2 ENC1 BTG3 COL1A2 KRT18 FAM114A1 ADAMTS1 MNS1 TNN FOXD3 EPAS1 VAMP8 ATF3 GGCT DHRS2 IFITM1 LAYN PCDH20 PRKCB ENPP2 BBS9 TRIM9 SLIT2 TMEM255A MTCL3 GADD45A PLCE1 EYA1 LRRC17 USP28 BNIP3 COLEC12 BEX1 SPP1 ERBB3 CPVL CORO2A OSBPL10 INSC ELAVL3 ANKH TNFSF11 FLT1 TIFA ELK3 UTF1 TFAP2C ST8SIA3 DENND2C GAD1 RAB29 PLAU CXCL5 TNFRSF11B LACTB LYSMD2 ADCYAP1 MYOF TSHZ1 VGLL3 DMD FABP5 CYRIA MAOA DLC1 RBP1 CDK6 AK4 TMEFF2 HERC5 GNG4 CLIC6 PDE4D DUSP5 MYCN FAM43A SLC40A1 FAM241A SLC2A3 SPINK1 VAV3 GPD1L PRKCA PROX1 CDCA7L

Column: tx400402j_si_004.xlsx-PS_up-Unnamed_3
Caption: tx400402j_si_004.xlsx
Genes (21): GABRA5 IGFBP7 UTF1 GRIA4 TMEM132D CDH6 TNFSF9 PLA2G2A ALDH1A3 DRC11 PAX3 GAD1 TRABD2B RPS24 BTG3 LGR5 SPAG6 LRRTM1 DMD CCL26 LDB2

Column: tx400402j_si_004.xlsx-PS_up-Unnamed_4
Caption: tx400402j_si_004.xlsx
Genes (363): MTCL3 GREM1 BMPER MBNL3 TACSTD2 PRKCB MGARP NEFL GALNT3 GPR155 TRNP1 SULT1C2 TWIST1 MNS1 KRT18 RELN CASP8 ITGA8 KCNK1 ADAMTS1 HNMT ATRNL1 FAM241A FGFBP3 GADD45A NQO2 ANGPT1 ENC1 EPB41L5 GABRB3 FOXD3 ANG CD9 SEMA3E ITIH5 DACT1 DLC1 VAMP8 AK4 PYGL TFAP2B IFI16 OLFML3 PCDH20 CYRIA SCML1 EDNRB GPR37 LAMA4 CTHRC1 VASH2 GNG11 SNAI2 NAV3 PDE3A LYSMD2 AKR1C3 PLAU NETO1 TFAP2A COBL SLC8A1 TFPI TSHZ1 MYF5 CAV2 NMNAT2 SELENOP CYP1B1 TPD52L1 ASXL3 SLC16A7 BNIP3 OLFM3 ELAVL3 EYA4 TNFRSF11B PPARGC1A BAMBI THRB COL6A3 SOX10 SLC1A3 PPIC RGCC TNFSF11 STC1 ARHGAP6 BHLHE40 LACTB MSX2 COLEC12 RORB MUC4 LY75 SCN4B DACH2 CNTN1 CALB1 SLC39A8 MSX1 RHOBTB3 CHAC2 TAC1 SNCA CLIC6 CNRIP1 SMARCA2 TEX15 DCAF4 SLC35G2 MICB SLIT2 PITX2 PGK1 FAM43A HAS2 BEX5 ANGPT2 ADCYAP1 STMN2 SEC24D PLD1 LRRN3 MYOF CPNE4 LPAR6 CXCL12 BMP5 BBS9 BACE2 ATP6V0D2 CORO2A PARM1 CR1L ONECUT2 PDPN TMEM255A LRP11 NEFM SFMBT2 EMP1 IFI30 ACSL1 TNIK SEPTIN6 GPD1L SPP1 NFIA TCF24 PAX3 CPE BCHE ST8SIA4 NANS CYP1A1 SLC25A30 DHRS2 ENO1 NOG DTNA CDCA7L TIFA SOSTDC1 NPR3 FAM162B SPINK1 KANK4 DOCK9 IFITM1 TES VGLL3 FGD5 ELK3 GLT8D2 MYCN LINGO2 S100A11 S100A10 HLA-DQB1 RAB31 ADAMTS15 GNG4 MAOA OSBPL10 CEBPD TNN ETS1 TRIM9 CPVL PID1 C11orf96 S1PR5 TMEM154 DNER KITLG LHFPL6 KCTD12 NQO1 GUCY1B1 EIF4EBP1 ITGA9 MAP3K8 SLCO4C1 CXCL5 CHST15 DCC TMEM64 SLC16A4 SLIT1 EDNRA NANOG USP28 ADORA2B PIPOX ENPP2 GAP43 SOX8 PLA2G4A EPAS1 CDC50B ATP8B1 CHODL GALNT18 GRHL3 CEP126 NWD2 FABP5 ANXA2 ESRRG DPP10 C3orf52 UGT8 SNAP25 FLT1 RFLNB TRPS1 ERBB3 ZYG11A ST8SIA3 HAPLN1 SCGB3A2 CDK6 NPY HERC5 GPR160 MCC PLOD2 GJA3 RFTN2 DEPTOR INSC KLF5 RAB29 OPCML NR3C1 TTC29 JAZF1 ARHGAP18 EPB41L3 FOXC1 COL21A1 CD302 MBNL1 SLC2A3 SLC7A5 FAM89A SPINK2 SOX9 RUNDC3B DUSP5 PDK1 CALCB NPTX2 MAP2 SERPINB9 NABP1 L1TD1 RADX SYTL4 RAB3C DENND2C EDN1 SAT1 PRKCA MACC1 DEPDC7 RHOB CNMD SLC40A1 PLCE1 FBXL16 MEF2C FAM114A1 RBP1 LRRC4C LYN PROX1 GAD1 JPH1 COL1A2 ACSM3 GPM6A CLDN11 ATF3 MUC15 TFAP2C RBMS3 PCDH10 SGK3 SYNPR SGMS2 LAYN SFN POLR3G DPPA5 BDNF FABP3 MEOX1 KLRG2 CFAP95 ARID5B BEX1 CDH9 TOX RND3 FABP7 PLAT PDE4D PAX7 PPP1R14C ATP8B3 AMIGO2 VAV3 PAQR5 SLITRK6 SLC7A11 CDH1 WNT4 CHL1 DPYD LGALS3 PTN PCDH9 FAM162A GABRB2 PHLDA2 TMEFF2 PRDM1 RIMBP2 ANKH SLFN12 LRRC17 GGCT EYA1 CDH18 SUSD3 BAG2 FAM13C FAM110C COL5A2 BCL11A SEMA3C

Column: tx400402j_si_004.xlsx-PS_up-Unnamed_5
Caption: tx400402j_si_004.xlsx
Genes (321): RAB40B CCDC3 CA3 ABCB6 ODAD3 SLC16A7 GABRB3 RAB31 PFKP CDK6 SLC46A3 RASL12 ZNF165 KLKB1 KLF9 CXCL5 FBXO2 MAF ONECUT2 THBS2 HK2 FKBP1A TOX ALCAM CREB5 PRNP ATP10B DNM3 ESRP1 HCK RNASE4 EHD4 NRIP1 FUT4 GYPC ZNF600 CHCHD4 PPM1J KIT PDE4DIP TRIM14 ATP6V0D2 SLC16A3 RHOBTB3 STYK1 ASPHD1 MCOLN3 STEAP1B SLC35D3 ACSL1 ADGRB3 ANKRD1 S100A11 SLC27A6 TRIB3 RIOX2 HACD1 ABAT RUNDC3B IER3 CPED1 VGLL1 ZIC3 BAZ1A PRSS12 SEZ6 SGPP1 KLF15 SEPTIN6 PPARA GATA3 CDH11 HSPA4L SIX1 RAB27B DYNC1I1 NPPB SYNM SSTR2 RAB20 CHGA CCNA1 TNFRSF11B CPNE4 PDLIM1 LPAR3 CHN2 PLP2 MID1IP1 GMFG WIF1 AP1S3 SPOCK1 KRT8 SDF2L1 SLC30A4 SMARCA2 SP140L LACTB NFIA ITPR2 PLXDC1 SCG3 ARAP2 AKR1C2 MCL1 ARRB1 GALE MUC15 STC1 NPNT MT1X SLC25A12 FKBP14 GRIA4 CAV1 ICAM4 TRIM38 HPDL PDGFRA SAT1 SEL1L3 SCN1A ZNF750 ALDH1L2 DUSP10 PRKCH SCNN1G SFN ANXA11 ADGRG6 PDLIM3 GNAS USP43 RNF217 CARD19 LACC1 BBS9 DKK3 RASGRP2 NOCT PREX1 NMNAT2 ITM2A PDIA5 RHOQ KIRREL3 HSPA12A FAR2 HOPX UNC5C IRF6 FOXG1 P4HA2 SLC2A3 ASB9 CAV2 RASEF WIPI1 ENPP1 PDE3A NME8 DLX3 TENT5C SLITRK1 PLXNA2 ALX1 ELMOD1 PPP1R3C GRIA2 THRB TACC1 RFLNB TENT5B TENM1 LMF1 RGS5 SCFD2 ICAM3 SRPX EYA4 PNLIPRP2 BMP4 CLDN10 TKTL1 ADGRL4 EOGT PKM NSG1 STEAP1 NEGR1 CRIP1 DCX SLC1A1 RASSF5 ARHGEF3 RCAN1 CLDN4 RAC2 GBX2 ADAMTS1 SERPINB9 PLCE1 S100A6 CRABP1 C8orf34 AKR1C1 DENND4A SLC19A3 COL14A1 EMP1 IFITM1 FAM162A GABRA2 AK4 DLC1 ANGPT1 POSTN LYPD6 CNTN1 ATRNL1 OSTF1 SLC10A4 G0S2 JUN ELF5 ENC1 RIMS2 ALKAL2 SYTL5 GRHL2 INPP4B LZTS1 GJB2 EGFR STXBP6 CLSTN2 WFDC2 CHGB ASTN2 PMAIP1 PALM2AKAP2 CYRIA NRXN1 MSX2 OXR1 ADAM28 N4BP2L1 PTGER3 AFAP1L1 PPP2R2C MAOA TC2N TMOD2 PLAAT1 IDH3A RIPOR2 HLA-DQB1 ERP27 CDC42EP5 CHRM3 COL5A3 FN1 EPSTI1 SPAG6 ELF3 CYB5A GLRX2 CYP26B1 KCNK1 NMRK1 GLS CFAP96 LYST HGF BACE2 ARHGAP18 EDNRA PRRG1 JCAD UCHL3 SAMD4A LGALS8 RNF43 POU2F3 CEP85L ITPR1 NFE2L3 KDELR3 NR3C1 SH2D5 TAGLN2 KLHL41 CXCL6 GNG4 COMTD1 CDH10 SLC43A1 RPRML MYOF OGDHL ZFP42 AJAP1 CDON OLFML2B PXDC1 GSTM3 F2RL1 C3orf70 RHOJ MATCAP2 SLC7A10 MYLIP CA8 LNX1 SLC4A11 CEP126 ITGA8 CYTL1 PGK1 NLN

Column: tx400402j_si_004.xlsx-PS_up-Unnamed_6
Caption: tx400402j_si_004.xlsx
Genes (55): TNFRSF11B PIPOX EMP1 IER3 CDH9 OXR1 PTN NLN GAD1 ENC1 F2RL1 MAP2 ENPP1 PALM2AKAP2 CREB5 SYTL5 SEZ6 STXBP6 OGDHL CHGA POU2F3 FOXD3 ATP8B3 RASSF5 CARD19 ICAM4 RNF217 TFPI RASL12 ADCYAP1 SSTR2 PLXDC1 FAM162A WIPI1 MYF5 ANGPT2 C8orf34 GGCT PID1 MAP3K8 SLC16A7 FAM43A IFITM1 SLITRK1 KDELR3 S1PR5 NQO1 CDC42EP5 DUSP10 GRIA4 FAM114A1 GAP43 GRIA2 CFAP96 PROX1

Column: tx400402j_si_004.xlsx-PS_up-Unnamed_7
Caption: tx400402j_si_004.xlsx
Genes (586): EDNRB SLC7A11 CDH18 RGS5 ASB9 NAV3 SLC46A3 CLIC6 TMEM64 NSG1 PAX7 PLXNA2 SLC25A12 GNG11 KLF9 ST8SIA4 EPB41L5 EPB41L3 ELF5 PLAT DUSP5 TRPS1 CPNE4 L1TD1 SEMA3C POLR3G EHD4 SCNN1G GMFG SLIT1 COL5A2 CHST15 CYRIA GNAS PPM1J RGCC TENT5B CRABP1 GYPC ODAD3 CDON SULT1C2 SLIT2 SFMBT2 RBP1 LGALS3 CHL1 SLC16A3 PPP2R2C SLC43A1 CPED1 HAS2 ALDH1L2 IDH3A OLFM3 G0S2 CA3 CRIP1 CHCHD4 ARHGAP18 ADAMTS15 SYTL4 AP1S3 SLITRK6 HSPA4L SMARCA2 BACE2 PXDC1 DPYD NQO2 CDCA7L PARM1 PRKCA ELK3 TRIM38 CHRM3 ZFP42 SLC2A3 GALNT18 RAB20 THRB MYOF BBS9 SLFN12 TRIM9 EMP1 CLDN10 RELN DHRS2 ICAM3 CXCL12 RHOB USP43 PDGFRA RFTN2 ANG SNCA HSPA12A GATA3 ENPP2 CR1L GLT8D2 AKR1C1 AMIGO2 ERBB3 SDF2L1 IFI30 NETO1 GAP43 VGLL3 RASGRP2 HACD1 MEF2C ITGA9 LRRN3 BMP5 C3orf52 ASTN2 PRRG1 TFAP2B EGFR OLFML2B OLFML3 PDLIM3 STEAP1 BCL11A CYP1A1 DPP10 S100A11 NPTX2 ITPR1 KRT18 PDE4D ARHGAP6 RAB29 ZNF600 HAPLN1 MGARP DUSP10 SAMD4A RIMS2 SOX10 WNT4 PRDM1 LPAR6 CLDN4 EYA4 FOXG1 ELAVL3 WIPI1 HNMT FBXO2 MICB NABP1 COL21A1 RHOQ TMEFF2 STYK1 MBNL1 LYN FABP7 PRKCB ADAM28 SPINK2 S100A6 CYP26B1 SLC1A3 ACSM3 P4HA2 SNAI2 NWD2 CXCL5 F2RL1 UNC5C FBXL16 TNIK OSTF1 HERC5 IFITM1 RADX MSX2 VGLL1 ERP27 CNRIP1 ADGRL4 TRIB3 PTGER3 KLF5 ENO1 PPIC NEFL BMPER CHN2 HPDL ANKRD1 SLC7A5 DEPTOR LZTS1 RNASE4 SEL1L3 PPP1R3C CYP1B1 SCFD2 CDH11 TCF24 BAMBI SPINK1 ZNF750 FAM162B SH2D5 CD9 RNF43 COL5A3 IRF6 SOX9 CAV2 BDNF ANXA11 TKTL1 GABRB3 TOX ARHGEF3 C3orf70 FAR2 COMTD1 RHOJ FAM241A SP140L ARRB1 WFDC2 PLD1 ACSL1 HGF EDN1 CTHRC1 TFAP2A SLC35D3 CAV1 CHAC2 ADGRG6 GLS NRIP1 STEAP1B JCAD ADAMTS1 PRKCH FUT4 DACT1 AFAP1L1 BHLHE40 MSX1 TRNP1 SGPP1 ABCB6 ESRRG GBX2 MYCN PDPN NRXN1 KLHL41 VAMP8 CLSTN2 RCAN1 PDE4DIP LAYN RPRML SLC10A4 PDE3A LNX1 GADD45A SCML1 CORO2A PPP1R14C SPP1 PLOD2 RBMS3 PRNP CALB1 SPAG6 PAX3 MUC4 BAG2 CDC50B GUCY1B1 BAZ1A CDK6 ATP10B GPM6A GJA3 PLAU KIT ITPR2 VASH2 EDNRA PDLIM1 PITX2 FABP5 TNN PYGL TAC1 CPE PPARGC1A DTNA ATF3 DYNC1I1 NR3C1 AKR1C2 NFIA ONECUT2 PRSS12 SLC40A1 FAM110C CDH1 LINGO2 COL1A2 SLC4A11 NOCT ANKH PPARA ATP8B1 DKK3 ANGPT1 SOX8 CDH10 RASEF RAB40B CHGB POSTN TC2N JUN TEX15 SGK3 SCGB3A2 GNG4 S100A10 CHODL MT1X PCDH10 DNM3 GLRX2 CASP8 ATP6V0D2 TWIST1 KANK4 DOCK9 SLC35G2 DENND2C NME8 LRRC4C TPD52L1 ASXL3 SGMS2 LAMA4 SCG3 MNS1 PLA2G4A SCN4B PCDH9 MCC PAQR5 SOSTDC1 OPCML GPR160 TMOD2 MTCL3 LACC1 BEX1 ARID5B KLF15 CCDC3 ELMOD1 EOGT GJB2 LY75 TES KITLG FKBP14 LRP11 FABP3 RIPOR2 FN1 HCK INSC KIRREL3 RHOBTB3 NANOG KLKB1 SAT1 NFE2L3 EPSTI1 MBNL3 ITM2A ZIC3 C11orf96 DACH2 DEPDC7 CD302 TFPI HOPX LYPD6 NLN SLC30A4 FLT1 TENT5C DNER NPNT AJAP1 ARAP2 SYNPR GSTM3 MEOX1 ETS1 CALCB ALX1 PGK1 SLC25A30 SLC16A7 RND3 RAC2 TAGLN2 CEBPD CEP85L NEFM SLCO4C1 DLX3 PREX1 SLC39A8 JAZF1 ZNF165 PDK1 HLA-DQB1 BNIP3 CEP126 MCOLN3 DCC ELF3 UGT8 TMEM154 PDIA5 SLC16A4 TACSTD2 USP28 CA8 CCNA1 NMNAT2 ALCAM C8orf34 UCHL3 SCN1A SNAP25 PMAIP1 TTC29 ABAT NOG MAOA ATRNL1 CXCL6 VAV3 KLRG2 GRHL3 DCAF4 SEMA3E PNLIPRP2 ST8SIA3 COBL SELENOP FGFBP3 KCTD12 GREM1 AKR1C3 SLC7A10 KCNK1 RUNDC3B ANXA2 FAM114A1 RIMBP2 FOXD3 CYB5A GALNT3 SPOCK1 RIOX2 RORB IFI16 TENM1 RAB31 CNMD MYLIP FGD5 STMN2 BCHE COL6A3 DCX LYSMD2 SLC27A6 RAB27B AK4 SIX1 OSBPL10 HK2 ENC1 SRPX ESRP1 COLEC12 EYA1 SERPINB9 TSHZ1 EIF4EBP1 SEC24D TNFSF11 ADGRB3 N4BP2L1 MATCAP2 DLC1 TRIM14 LYST PHLDA2 CLDN11 DENND4A CYTL1 SEPTIN6 CNTN1 ADORA2B GRHL2 PCDH20 LRRC17 THBS2 RAB3C STC1 BMP4 NPY SLC8A1 FAM89A PLCE1 DPPA5 JPH1 WIF1 LGALS8 ALKAL2 EPAS1 SUSD3 SFN MUC15 NANS RFLNB GABRA2 TACC1 PFKP PLP2 SYNM LMF1 GPD1L SLC19A3 SLC1A1 NMRK1 FAM13C ITIH5 GPR37 NPR3 FOXC1 CPVL NEGR1 GABRB2 MCL1 GALE LHFPL6 CFAP95 TMEM255A ASPHD1 PKM TIFA KRT8 ITGA8 BEX5 COL14A1 MID1IP1 LACTB MAF TFAP2C ZYG11A LPAR3 PLAAT1 FKBP1A INPP4B NPPB MACC1 GPR155

Column: tx400402j_si_004.xlsx-PS_up-Unnamed_8
Caption: tx400402j_si_004.xlsx
Genes (633): ABCD3 SH3KBP1 SLC25A12 KLF4 ARHGAP29 ETNK1 LHX8 MACC1 TOX2 SEPTIN4 WDR72 NR4A2 COL23A1 HS3ST5 GSTP1 SLC16A6 PDZD2 HS6ST2 ID4 HEY2 NEDD4L ADAMTS3 HS6ST3 CDS1 BNC1 CCDC88C SGIP1 TSHZ1 PCP4L1 C11orf52 CACNA1B TMEM144 ABHD15 MAP3K20 GABRA2 NID1 S100B SPARCL1 GAS7 KISS1R PAK6 ACP3 GDAP1 MAN1A1 BTG3 NAAA NXPH2 GXYLT2 OPN3 DDIT4 CGNL1 WWC1 CCNE1 SEMA3C UHRF1 SKAP2 NCOA7 LDHA PWWP2B ERO1A PLXND1 CSF2RA CD47 RIMS1 RRS1 MIDEAS HLA-B CSRP1 TINCR TRIM25 UBASH3B BMP7 SMPDL3A TAFA4 IDH2 GADD45B SPTLC3 SGCG TMEM163 ALPG CBLC CCM2L MCTP2 SHTN1 ANKH GHR SCRG1 CCDC169 PAX3 KCTD1 ST8SIA4 SLC49A4 MAST4 AMER2 FOXP2 IRX3 MXRA5 NLRP7 ERMP1 ENPP1 MFSD6 PLEKHF2 RHOBTB3 CPXM2 ADCY2 MT1X PTGER4 GPR157 GABRB1 RHOQ PRR16 DPPA2 SATB2 DLX2 TRIM6 SPIRE1 FMO1 SORBS2 MRO FAR2 PNP MGAT5 ST6GALNAC2 FREM2 CBS THSD7B SLFN5 DLX4 CMPK2 MT1F PCGF5 MEIS2 HPGD RNF128 MIA ALOX5 PGM2 CRISPLD2 GABRP RBP7 UTF1 RBM20 PLCG2 ENOX1 MTHFD1 ITPR2 CCDC172 LDHD RIPK4 EML4 BICC1 MBOAT1 FOXC1 RARB RREB1 FREM1 PDE4B CAST MUC4 NMI PLEKHA2 PPIB TMPRSS4 JUN LYPD3 COL11A1 DCXR INHBA NME1 KYNU KLF5 PPP1R3B FERMT1 CIMAP3 FN1 HACD4 LRRTM1 RASL11B SCN3A TRPA1 MAL2 SC5D MTUS2 GABRA5 FYN C1GALT1 RDH10 IGFBP7 SUSD4 CRLS1 TCERG1L CLIC4 LRP10 ABCB4 S100A10 KLHL4 PAX1 ADAM28 CADM2 NPL SMTNL2 EGFR HMCN1 PTPRE MACIR PABPC5 LPCAT2 LPGAT1 RPS24 ADRA2A SERTAD4 GRIA2 RELL1 SHANK2 TSLP TANC1 STRA6 CREG1 MTUS1 HPSE BPNT2 PERP TMT1A CDH3 SH3BGR NDRG4 ATP6V0A4 JCAD NRP2 PIEZO2 TNFSF9 CDH6 AP1S3 MT1E FGF4 GFRA1 SLC30A1 ALG13 GPR85 ITPR1 LMF1 CHSY1 BCAR3 ADGRE2 EPHA1 ONECUT2 SYT7 RPS6KA2 IRX4 KCNJ8 MORC4 GUCY1A1 SGPP1 MOXD1 SGK1 WNT5A ABCG2 HOXA1 ABLIM3 CYP39A1 CSGALNACT1 MNX1 COL11A2 HHIPL2 SMYD2 RASSF3 ESRP1 MPZL2 NFIA INPP5F SLC8A3 MYO5B MICAL2 DNAJC1 MAN1A2 METRNL NR4A3 CCDC69 BHMT SLC44A3 SLC31A2 H2AJ DCX PGCKA1 BSPRY NECAB1 SFXN3 TCF19 IFIT5 SYNE1 ESRP2 KIAA0040 DLX6 SLC18A2 MAP3K5 GABRB2 CNR1 CALCA CEBPB OPCML TBC1D4 KCNK12 SLC37A1 CFAP95 SEPTIN6 KRT19 EPCAM PRKCH SGPP2 SNCA SPAG1 JAZF1 SPOCK3 LACC1 MME GABRG2 PLAC1 VDR TBC1D8B PRSS8 PPP1R1C COL9A2 PLS1 ZNF83 TANC2 SYNE3 TRHDE NRXN1 SERPINI1 SLC2A13 BAG3 ESYT2 PDPN UCP1 ELF3 ELF5 NPFFR2 RNF144B CHP2 SLC39A11 AKR1C1 CTSH EPN3 ABTB2 CLDN7 ATP10D NMU RUNX1T1 ISL1 PRSS12 LCK CSH2 VGLL3 RIMS2 BMP8B RUNX2 DAPK1 DSP ENO1 ZFHX3 ADAMTS17 HAND1 CFD PIWIL4 HK1 CLN8 RGS10 ZDHHC23 HEBP1 GATA3 CCDC68 DCLK1 GGTA1 MRS2 CRISP3 PPARGC1B ANXA9 NPAS3 LRRC1 PLSCR1 COL6A6 RIOX2 CA12 HERC6 LYPD6 MPP1 ATP6V0D2 SULT1C4 SDCCAG8 TIFA CHST9 SLC7A2 DENND4A MYLIP ANKRD22 EFNA1 SLC6A6 DCAF12L1 RGS4 RARRES2 PATJ PROS1 PRADC1 DUSP1 RASSF6 CACNA2D1 ITIH5 DLX5 STEAP3 LUM NR3C2 GPC5 STK17A EML6 FOXP1 RGS5 DIRAS2 GDF10 MCOLN2 POSTN GPX3 CUZD1 ZFP36L2 YAP1 FLT1 RAB27A FZD10 EPB41L4B SH2D3A INPP4B CRABP2 MANEAL GATA6 LIPA XIRP2 BMPR1B RAB25 TMEM54 OSBPL3 CHCHD10 GM2A PLA2G12A ERG BNC2 CXCL3 GAS2 NTS STYK1 KCNG1 TRADD ANKRD44 PCDH19 PPP3CC CASP8 TDRD5 NAP1L5 UNC5C MTMR6 MYOCD CDCA7 PPP1R3D MAGI2 TJP2 TSPO DSC2 HPS3 LYPD6B MEF2C KDM4C COL5A1 IL1R1 MTARC1 TMEM243 GATA2 CELF4 GSN GPR37 ETV5 PRKCQ KLHL14 COBL SMARCA2 PLD1 SHC3 AK2 MITF SNX1 MYCT1 MPPED2 AFF3 RAB17 TESC TMEM100 CGN ANXA3 WNT6 FNIP2 PDGFC TAOK3 CRYL1 CORO1A LAMA2 DNAJC12 SYBU NEB MAPT CHSY3 GRK5 PHLDA1 MCOLN3 PLK2 TMCC3 ERVH48-1 BNIPL KLHL29 SH2D4A PRNP SNX24 GPR158 CDH11 PPARA TLR3 NSG1 SPMIP8 EBF1 EXPH5 APOBEC3B PRR15 BRI3BP FOS FGF18 CALB2 IFI6 IGFBPL1 PKP2 CDA TMEM139 PAG1 CFTR CLXN GATA5 NR2F1 IRF6 OAT RAB11FIP4 RBM47 SLIT3 ALPK2 SOWAHC HMOX1 PPARG RIPPLY3 PCLO KHK NRK ANXA1 DNAI3 CDH7 MYO7A DEF6 TDRP REEP1 RBFOX1 RSU1 NRGN CGA ASTN2 BDKRB2 RETREG1 ARRB1 SLC46A1 EFEMP1 DOCK5 PABPC4L ECE1 SMAD7 FER ADK DFFA CYP4X1 NTM FAM110B SMOC2 TNS1 ST14 SCNN1A FBN2 NRIP1 MOCOS SELENOP ZFP3 SLC25A16 SCN9A MBD2 PGM1 KCNH7 PGM2L1 NFE2L3 ACKR3 FAH SLC38A6 PPM1H DRC11 SH3GL2 SLC35F2 ANXA5 EPHA6 ADAMTS19 CD99 GCH1 SPHK1 PDE4DIP RPRM MPC1 SLC13A4 PLA2G2A KIF16B SLC7A1 LRRN4 PDE4D CTSV RBMS3 MT1H SYT14 GTSF1 PPP2R5A ATP2C2 EPSTI1 TMED5 DPF3 PRSS16 CCN1 BAZ1A

Column: tx400402j_si_004.xlsx-PS_up-Unnamed_9
Caption: tx400402j_si_004.xlsx
Genes (145): MAP3K5 LRRC4C LZTS1 IFITM1 CHRM3 DNAJC12 LRRC17 PNLIPRP2 PMAIP1 PNP DIRAS2 STC1 EPB41L4B RHOQ NPAS3 MRO HPS3 CASP8 GRIA2 TANC2 F2RL1 VASH2 BMP8B SLC16A7 RIPPLY3 LAMA4 ABTB2 KHK LCK RARRES2 DPPA2 AK2 TENM1 CLXN CELF4 CEP126 CCNA1 CHP2 PREX1 ATP6V0D2 MOXD1 RAB17 GABRA2 FKBP1A ATRNL1 CALB2 SEPTIN4 COL11A2 FGF4 COL23A1 AK4 PLAU ENC1 P4HA2 TNN SOX10 BAZ1A WIPI1 TFPI SLC6A6 CSH2 CUZD1 UTF1 MID1IP1 KCNK12 FREM1 DUSP10 ARRB1 MCL1 CGN LDHA GMFG GADD45A CDCA7 RASSF3 PPP3CC CDA MCOLN3 KCNG1 BCL11A RFLNB NLN SYNM TMEM64 PPP1R3C ZDHHC23 ETV5 CACNA1B ID4 KDM4C MIA S100A10 CLN8 SH3GL2 RAB27A RGS10 FABP5 NAAA BDNF COL6A6 C11orf96 ADAM28 SOWAHC SGIP1 CPED1 RFTN2 SOX8 ANKRD22 KLHL41 GFRA1 LDHD MEF2C PRRG1 SUSD4 CXCL3 LMF1 OLFM3 PPARGC1B FOXG1 BCAR3 SOX9 MTUS1 LRRTM1 RRS1 SLC31A2 MCTP2 LACC1 FABP3 SCNN1G SEPTIN6 NEDD4L CDH11 PAX3 JUN TOX2 ASPHD1 XIRP2 EDN1 MAP3K20 FKBP14 TCF24 MCOLN2 PGK1 NAV3 SYTL4

Column: tx400402j_si_004.xlsx-PS_up-Unnamed_10
Caption: tx400402j_si_004.xlsx
Genes (1022): NPFFR2 GNG11 DPP10 CCDC169 CHCHD10 SLC16A7 IFI6 CAV2 KRT18 ONECUT2 POLR3G TRIM14 DNAJC1 SLC43A1 LHFPL6 PDLIM3 KLF4 RUNDC3B PDE4D DKK3 SLC30A4 SULT1C2 PIWIL4 MORC4 RHOBTB3 ARHGEF3 TMEM64 SPAG1 SMOC2 EOGT KIT MAF NR3C1 NRGN LYN RBFOX1 LRP11 NPNT CCDC68 BTG3 TRPA1 TDRP RUNX1T1 PLAC1 DUSP5 NANS SEMA3E KRT8 THRB LINGO2 GGTA1 MCOLN3 TENT5B RBMS3 CALCB NEB ELF3 GALNT18 USP28 SNX24 ATF3 BNC1 SCNN1A LPAR3 ARHGAP18 BDKRB2 SLC35D3 GATA3 SMYD2 FGF18 HEY2 GJA3 TAC1 RHOJ RHOQ SLIT2 MGARP ZYG11A SLC7A1 PPP1R1C ADORA2B EFNA1 EMP1 KCNJ8 PCDH10 PPIC TNFSF11 PRR16 MBNL3 PLP2 TNFSF9 DCLK1 GLRX2 NABP1 MEF2C GABRA2 DCX CCNE1 NR4A3 COBL APOBEC3B ELK3 THBS2 FMO1 PGM2 NPR3 SHC3 PABPC5 TACSTD2 ANGPT1 TMEM54 PATJ RNF144B AKR1C3 NRIP1 PKM NPTX2 PAX7 RGCC CAST SLC7A5 PERP FN1 NRK C3orf52 NPPB SLC16A4 CSF2RA VGLL1 MT1X SLC16A3 H2AJ DACH2 PDE4B FOXP1 JAZF1 CD47 PTGER3 TCERG1L LRP10 CD9 HOPX RBM20 CHSY1 CPVL KANK4 TRIM6 TINCR FAM241A COL6A3 GNAS CLSTN2 MEOX1 OSBPL10 S100A11 RIPOR2 SH2D4A NME8 LYPD3 GATA2 SPHK1 RAB3C SLFN5 CFD TFAP2C GPC5 SERPINI1 SPIRE1 MSX1 GPR160 NMNAT2 CHSY3 SATB2 BHLHE40 SORBS2 ABCG2 ERG SH2D3A MUC15 EYA4 SYT14 CEBPD MPPED2 ACKR3 DNER JCAD HAS2 ERP27 DPPA5 GAS7 SLC1A1 NXPH2 PLXNA2 TMEM154 MT1F MAP3K5 SNCA MTUS2 TNS1 RASGRP2 LPGAT1 NR3C2 IRX3 CADM2 FLT1 DHRS2 VAMP8 NCOA7 FOS RIOX2 NOCT RNASE4 KLF5 BNC2 CDC50B UNC5C NECAB1 SLC27A6 RPS24 PKP2 ALX1 CRYL1 BMP4 SLC25A30 NEFL MCC TMEM100 NWD2 CACNA2D1 TNIK OAT SCN9A NFE2L3 PLA2G12A PPP1R3B CHST15 KIRREL3 SPINK1 PRR15 TBC1D8B TWIST1 STEAP1 RAB20 PLS1 BEX1 GABRG2 ADK AJAP1 SPAG6 MPP1 BMPR1B MAL2 HLA-B PPP1R3D TSPO KISS1R TPD52L1 CPXM2 TMEFF2 HS6ST3 CDH6 ANXA2 TMEM163 ZNF750 FZD10 CORO1A TMEM139 CCDC88C MEIS2 REEP1 MNX1 SYNE3 TRIM25 TBC1D4 SLC4A11 PDIA5 ANKRD44 CEP85L ABCB4 L1TD1 PDK1 PIEZO2 TANC1 TES SLC40A1 ARID5B CPNE4 NTS RAB31 LRRN3 GABRB3 CGNL1 PDPN ADAMTS15 SLC8A1 MME TRPS1 CDCA7L SKAP2 AKR1C2 STC1 TFAP2A HPDL CA3 FOXD3 GSN ST6GALNAC2 DPF3 PPARGC1A EPHA6 MITF KLF15 VGLL3 ELF5 SCN3A DCAF12L1 STEAP3 MTHFD1 ALOX5 TMOD2 EML4 PRNP KCTD1 TIFA NRP2 RIPK4 ENO1 ADAMTS1 TANC2 PYGL SLC2A3 ADAMTS3 WFDC2 EPHA1 SYNPR SLFN12 MBNL1 SPINK2 PRKCH PTGER4 MYCT1 DCC CRABP1 SLC19A3 PCDH19 INPP4B TRIM9 SELENOP HPGD MATCAP2 SGPP1 SUSD3 FAM114A1 RAB27B FYN EPB41L5 PDZD2 ZFP3 ASXL3 MFSD6 BPNT2 DDIT4 ADRA2A GTSF1 MPZL2 GRHL2 CASP8 MYOCD CNMD TRHDE ALCAM GDAP1 GJB2 LAMA2 GRHL3 MICAL2 SPARCL1 MACC1 PDE4DIP RUNX2 GNG4 HOXA1 ACP3 GALE GABRP OLFML2B UCHL3 TOX COL11A1 CYP1A1 C1GALT1 SHTN1 TDRD5 SCGB3A2 PLOD2 ATP10D PABPC4L LYST TMEM144 INHBA C8orf34 CGA EGFR NFIA AFAP1L1 ITPR1 ANXA11 SLC16A6 COL21A1 PCDH20 SAT1 USP43 SCFD2 ELAVL3 CORO2A CRISPLD2 PWWP2B ITGA8 FOXC1 LIPA NR2F1 OPN3 STYK1 BAG2 CYRIA RPRML SYNE1 DSP ABLIM3 CYTL1 VDR CA8 NRXN1 CD302 SEL1L3 VASH2 SLC37A1 LYSMD2 SLC7A2 PRSS12 SLC46A1 PLSCR1 CHODL SERTAD4 EXPH5 GBX2 SOSTDC1 SOX9 CSGALNACT1 LRRC1 ARAP2 SLC10A4 DNAI3 CFTR CXCL12 EHD4 CCM2L CTHRC1 ASB9 ATP6V0A4 DLC1 MTARC1 MTMR6 RBM47 GPR157 SLC13A4 ALKAL2 WNT6 BSPRY DLX4 TENT5C PAK6 KLHL14 CTSV MACIR SFXN3 CYP1B1 MANEAL COL5A2 FAM110C GABRB2 FER FOXP2 TSHZ1 COMTD1 SPTLC3 PPM1J ST8SIA3 FNIP2 PROS1 PCGF5 SYT7 THSD7B ARRB1 IL1R1 ANXA3 ECE1 ID4 LYPD6 ESRP2 CRLS1 SPOCK3 ATP10B C3orf70 NEGR1 DOCK5 DFFA CDCA7 NPY GPX3 COLEC12 PRKCB DEF6 MT1E HCK SLC38A6 NMI DAPK1 FAR2 ABCD3 ANG ANKRD1 EPSTI1 ELMOD1 C11orf52 LACC1 MAN1A1 SLC8A3 RNF128 ITIH5 LYPD6B SLIT1 MBOAT1 FAM162B RAC2 MSX2 FERMT1 SNX1 COL5A1 CNRIP1 DENND2C NOG TJP2 SC5D PLA2G2A SRPX MAN1A2 PFKP S100B EPCAM CDH10 SH2D5 SLC2A13 KYNU SLC30A1 RND3 CCDC69 BMPER LPAR6 EFEMP1 RBP1 CYB5A NR4A2 SHANK2 FGFBP3 BNIP3 DLX6 FAM89A KIF16B ACSL1 PCDH9 SNAI2 NLRP7 PRSS8 PDGFRA LGALS8 GUCY1A1 PLXND1 FABP7 PLAT RADX AMIGO2 ADGRG6 ATP8B1 CLIC6 GABRA5 FAH LPCAT2 NQO2 MUC4 ADCY2 ABHD15 PHLDA2 SCG3 ARHGAP6 KCNH7 RARB STMN2 DPYD RORB ZNF83 DRC11 CDON IRF6 PRADC1 RASSF6 RAB11FIP4 CYP26B1 BAMBI SGCG RAB40B INSC SGMS2 UHRF1 SPOCK1 NSG1 CHL1 DACT1 MT1H RASEF RNF43 CHCHD4 GATA5 GHR PLEKHA2 ST14 ESRP1 BAG3 NTM ESRRG CAV1 ADAM28 MTUS1 ETNK1 HS3ST5 GPD1L CA12 ATRNL1 SLIT3 ALPG PARM1 SLCO4C1 LMF1 KIAA0040 MXRA5 ATP6V0D2 CDH7 SH3BGR MIDEAS SEPTIN6 SDCCAG8 TEX15 ENPP2 PAX1 PPP2R2C IFIT5 SLC39A11 LAYN RAB29 ZNF600 PLCG2 RREB1 HGF CNR1 HERC5 IDH3A KITLG HEBP1 BMP7 ADGRE2 PPARA GLT8D2 CLDN7 HNMT HAND1 EBF1 SLITRK6 FBXO2 IGFBP7 COL14A1 SGK1 SLC7A10 MBD2 PLA2G4A MOCOS CEP126 GALNT3 MYO7A SULT1C4 KLHL29 GSTP1 PAQR5 WNT5A TRNP1 BCL11A HERC6 ISL1 TRIB3 POSTN FBN2 CCN1 TTC29 RAB25 HK1 PPP1R14C PCP4L1 TC2N PRSS16 ASTN2 EDN1 ALPK2 HSPA4L BNIPL RGS4 CMPK2 HS6ST2 DYNC1I1 BMP5 CDS1 RHOB ANKH SPP1 OPCML PLK2 LUM RETREG1 ZFP42 COL9A2 CLDN4 KLHL4 NETO1 SIX1 SGK3 PGCKA1 TACC1 SMARCA2 ZNF165 GPR155 CCDC172 SERPINB9 SFN IFI16 ERO1A ST8SIA4 BRI3BP MICB RIMBP2 TRADD STEAP1B ABAT GXYLT2 CLDN11 CREG1 PLD1 MAOA MAST4 BAZ1A SLC39A8 NMRK1 CHN2 ITGA9 SP140L SYBU SMPDL3A TMEM243 GABRB1 DEPTOR WIF1 AKR1C1 DENND4A DOCK9 PPIB ENOX1 SMAD7 ZFP36L2 EML6 CPE ALDH1L2 PTPRE GPM6A SGPP2 COL1A2 GREM1 RBP7 DLX2 ICAM3 SLC49A4 CHGB PCLO ERVH48-1 CXCL6 STRA6 CDH3 NME1 MYOF SLC46A3 RELN NDRG4 BACE2 ADGRL4 SFMBT2 EPAS1 SLC35G2 MYCN ADGRB3 HACD1 INPP5F PRKCQ SDF2L1 AFF3 RFLNB PXDC1 TMEM255A PITX2 TRIM38 YAP1 CD99 PPM1H EIF4EBP1 OLFML3 PGM2L1 DEPDC7 GPR85 RSU1 BHMT CFAP95 GDF10 CRABP2 ERMP1 TFAP2B DCXR SLC1A3 EDNRB GCH1 MPC1 PLEKHF2 CNTN1 BEX5 SAMD4A TMT1A STK17A UGT8 CRISP3 ZIC3 ANXA9 TSLP PDGFC CYP39A1 HMCN1 PDE3A LNX1 WNT4 ITPR2 SEMA3C DLX3 GUCY1B1 TCF19 HMOX1 EDNRA ODAD3 BBS9 SLC25A12 LGALS3 FUT4 DUSP1 LRRN4 S100A6 ACSM3 SLC44A3 DSC2 KCTD12 PDLIM1 GRK5 PRDM1 TAGLN2 DLX5 CHAC2 SLC25A16 PPARG PRKCA N4BP2L1 LHX8 ERBB3 VAV3 SLC7A11 SEC24D RPRM SCRG1 HPS3 MNS1 SH3KBP1 PHLDA1 MYO5B EPN3 KCNK1 GAS2 CRIP1 COL5A3 GAP43 JPH1 KLKB1 SCML1 TAFA4 KLF9 MYLIP SCN4B GADD45B OSBPL3 ADAMTS17 TMED5 TLR3 MTCL3 HACD4 ETS1 CIMAP3 SNAP25 PAG1 CDH1 SCN1A CTSH GYPC IGFBPL1 CHST9 KRT19 GATA6 CXCL5 FGD5 DCAF4 TAOK3 ANXA5 AK4 IFI30 CBLC SLC18A2 ARHGAP29 HAPLN1 UBASH3B CCDC3 ANXA1 NMU TKTL1 RELL1 CR1L CALCA RDH10 NPL GPR37 G0S2 HSPA12A EYA1 AMER2 KLRG2 SMTNL2 ENPP1 TMPRSS4 GLS ALG13 CLDN10 FAM110B FAM13C RASL11B DNM3 IDH2 MGAT5 ZFHX3 UCP1 S100A10 PGM1 CDH18 MRS2 BCHE RIMS2 MAGI2 WWC1 EPB41L3 CSRP1 HLA-DQB1 ADAMTS19 RIMS1 FREM2 PLCE1 SLC35F2 RGS5 GPR158 HPSE FREM1 GSTM3 PLAAT1 CBS CYP4X1 ITM2A RPS6KA2 IRX4 DTNA GM2A FBXL16 LY75 MAPT PPP2R5A OSTF1 ATP2C2 TESC HK2 CEBPB WDR72 ABCB6 ESYT2 CLIC4 NAP1L5 CALB1 NEFM RCAN1 CDK6 NID1 SPMIP8 HHIPL2 METRNL NANOG TMCC3 AP1S3 BICC1 LACTB
